Source: Rummagene, which extracts columns of genes from supplementary tables. Genes are given as human symbols even where the study used another organism, and not in the table's order.

Genes (17): SOX2, SOX17, CXCR4, ITGA2B, BCAM, CD34, NT5E, FOXG1, CD44, PAX6, PTPRC, FOXA2, SPN, CD47, CD36, GYPA, TFRC
Column: BLOODA_ADV-2023-011708-mmc1.pdf-1-Antigen

Genes (35): HBB, S100A6, HES6, ADA, RTN4, NUCLEOLIN, HBM, NMU, PF4, BEX1, CA1, HMMR, RRM2, DBI, HMGB2, HSF1, ARL6IP1, H1-3, HPGD, HEMGN, CENPF, ATF5, THBS1, SRGN, LPIN2, S100A8, HBA2, H1-5, HBE1, PTMA, PRTN3, LYZ, H4C3, H1-0, HMGB1
Column: BLOODA_ADV-2023-011708-mmc1.pdf-4-HBZ

Genes (851): KMT5A, CD44, UBE2H, TYMS, CHI3L1, GCSAML, SLC3A2, LDHB, GPCPD1, CTSL, TIMM13, BUB1, FTL, PRG2, ALAD, CLCN3, TUBB2A, DLGAP5, PRDX1, PEBP1, YWHAZ, PABPC1, RFC4, DLK1, CDC34, FBXO5, ELOB, PNRC1, CYP1B1, RGCC, NCOA4, FBXO9, H1-2, RPL8, RAN, CLEC1B, VAT1, KPNA2, NUDC, SCD, H2AC25, RPL22L1, CKAP5, ARL4A, CAPG, CKS1B, PYCARD, CDKN1A, SDCBP, STMP1, SMOX, HBZ, RBM38, GPSM2, SMIM1, MIF, MIS18BP1, GADD45GIP1, ISCU, HSD17B4, RPS23, MARCKS, S100A6, CCT5, MKI67, HMGA1, HSPA8, FLCN, ATP6V0C, FCER1G, RACK1, GSTP1, CDC27, KIT, RPL13A, GYPB, ID2, C1QBP, F2R, CSTB, HNRNPM, CPA3, ENO1, PCLAF, RHEX, XRCC5, CPQ, SLC2A1, ABCC4, SRSF2, PPA1, MXI1, RPL35, HSPE1, UPF2, RGS18, PDCD4, BRD2, RPL9, NME4, PLEKHH3, ITGA2B, CENPW, HNRNPA2B1, RUNDC3A, XPO7, SNRPG, CA1, BPGM, NASP, TMEM219, VIM, H1-3, CCNI, SH3BGRL3, YPEL3, TSPAN5, SH3BP5, LIMS1, ABRAXAS1, CNPPD1, CTSC, GAPDH, UIMC1, BAG1, RPS4Y1, GNAI2, PALM2AKAP2, PLEK2, HBM, POLR2A, H1-5, RHAG, ECI2, KIF4A, TUBB1, MTURN, H1-0, TXN, FERMT3, EVI2B, TXN2, TCP11L2, RHOBTB3, MYL6, MPO, CALM3, BSG, GLRX5, CD36, ATP5MC1, EIF4A1, RPL18, S100A9, THBS1, PSMB5, CYBB, MAGED2, HSF1, CREG1, EPB41, MPC2, MT-ND4L, TRIM58, GRN, SNRPD1, NCF1, MT-ND4, RPL11, RDX, RPL10, MAP2K3, LTC4S, GNG11, AURKA, IFI30, H3C10, RUFY1, FANCI, SNRPF, HELLS, CDCA2, TROAP, UQCRQ, R3HDM4, UROS, LYZ, YBX1, SIVA1, EIF3A, ERFE, PRXL2A, ACTN1, CLIC1, RPL26, SRSF3, SEC62, ADD3, PAICS, TRA2B, MT-CYB, CDC20, HBQ1, RETN, GLRX, RPS20, HLA-B, TIMP3, RPS9, BTG3, TPI1, ANKRD9, HNRNPC, RPL34, CKAP2, ARPC5, HSP90AA1, RPS3A, RAD21, ATP5IF1, FIS1, GSN, NOP56, BASP1, MEF2B, CMIP, RSAD2, RFC1, PIM1, MYBL2, RHEB, ANP32E, SLC40A1, CTSS, KIF14, NHP2, SNRPD2, ANO6, MAP1LC3B, HBA2, QPRT, SPTA1, RHOG, RPL17, TUBA1B, HIF3A, PRDX2, RPS25, CALM2, KIF20B, CCND3, BTK, NFE2, GPR146, SNRPE, PNP, LBR, EIF3E, PLCG2, ARHGAP6, RPS26, MRPL51, DIAPH1, ATG14, PFN1, H1-10, H3C4, TMCC2, PPP1R15A, COX7C, TOMM5, TPST2, CTSA, CCNA2, RPS15A, ECT2, IFITM2, UCP2, MT-ND3, COMMD6, LMO2, CA2, AHNAK, MT-ND5, MCM4, RABAC1, RPS27A, PLK1, UBE2T, ATAD2, LSP1, PFDN5, CMTM5, HPGDS, NDUFS6, RPL12, LRP10, RPS27, FOXH1, SFPQ, TSPO2, ACSL4, HIPK2, CCDC71L, ART4, ORM1, CRYM, TFR2, TMSB10, FXYD5, UBAC1, DCAF12, PRKDC, DDX21, NDC80, GYPA, UBALD2, CST3, RAB32, HBD, FADS1, SSBP1, AIF1, CDKN2D, CDK1, ISCA1, DUSP1, ANP32B, GTSE1, CITED2, LTBP1, NCAPG, CCNB1, MYL12A, ALOX5AP, POLR2L, RHCE, SLBP, PKLR, HNRNPAB, LPIN2, HNRNPD, MIMS2, ARHGAP18, HMMR, MYLK, ANXA5, FYB1, PSAT1, ASPM, SRSF7, NDUFS5, RNF10, CCT6A, RPS29, BCL2L1, ODC1, H2AX, ITM2B, UROD, TAGLN2, HPGD, RAP2B, LANCL3, SPDL1, MT-ND1, S100A10, HMBS, HBG2, SIGLEC6, ARHGAP21, CD24, TUBA1C, VCL, RPS3, SOD1, FLNA, CITED4, HNRNPA3, C21orf58, MICOS10, RBCK1, HLA-C, GCLM, HP1BP3, ATP5MF, SOX6, SERBP1, MT-ND2, KIF11, RPS17, ARG2, DBI, H3C2, TMEM14B, PNN, TRIM59, SLC25A37, STXBP5, DNAJB1, ATP5MC3, HBB, SLC44A1, LMO4, DCAF8, ANP32A, H2AC12, COX5A, PSAP, ATF4, CKAP2L, GYPC, FKBP8, IDH2, TUBB4B, SRM, DDIT3, TIMP1, PIP4K2A, TOP2A, KCNH2, EIF4A2, H2AZ1, HBG1, CD52, NMU, SLC10A3, NUSAP1, YWHAH, TPSAB1, APOC1, NACA, CPOX, RPL7, PGD, H1-4, NUCLEOLIN, TERF2IP, USP1, CCDC88B, SNRPC, RPL27A, CENPA, KRT18, SPN, C1orf162, RPS2, TMPO, CAVIN2, LST1, SUPT16H, FAM117A, ARHGDIB, RPS8, PADI4, NFKBIA, RPL18A, RRM1, SORD, GABARAPL1, SRGN, SYNGR1, RPL15, TKT, RAP1B, BUB3, LMNA, HMOX1, SLIRP, OSER1, RPS16, CNST, CENPU, MKRN1, COX7A2L, PLEK, STMN1, SQSTM1, MPIG6B, ESCO2, SMC2, EIF1AY, HMGN1, RAB3IP, ZFP36L2, NUFIP2, NSUN3, UQCRH, NUCB2, SAMHD1, HJURP, RPL4, RAB27B, RPS19, FTH1, KIF23, ATF5, KNSTRN, CALCOCO1, RTN4, NEK2, PRKAR2B, CORO1B, NRGN, HNRNPU, NUCKS1, S100A4, CCS, DAPP1, LRRFIP1, GMPR, PTMS, HES6, PRELID1, CD63, LGALSL, AHSP, HSPD1, SVIP, PTMA, RPL23, C9orf78, ANKH, UBE2L6, GNPTAB, BNIP3L, SSRP1, TSC22D3, CNRIP1, VAMP8, H4C3, CREBRF, EIF1, FUCA1, NARF, GP1BB, RPL19, RPL36A, TRAK2, CORO1A, SELENOP, PRTN3, TMEM140, COTL1, MAT2A, ANXA11, TFDP2, RANBP1, CBX5, DIAPH3, CSTA, SLC39A8, BTG2, FEN1, BRI3, KNL1, MSN, LCP1, SEC14L1, RAB11FIP1, OAZ1, TXNIP, METAP2, ANAPC11, RBBP4, TSPO, TCEA1, RPL14, ARID3A, VAPA, CDKN3, ARPC1B, MT-CO2, PSIP1, LAPTM5, KRT1, LRPAP1, CLDN15, PCNA, PKM, PLIN2, SNRPB, SNCA, B3GNT8, UBE2C, RPA3, PBK, BIRC5, LAT, ID1, HMGB2, CFD, SMC4, HSPA5, SELENBP1, TGFB1, SOD3, PTTG1, RPS12, TIMM8B, KIFAP3, PPBP, RFK, RPL5, CHCHD2, RPS7, RGS10, ANXA4, TBCA, KLHDC8B, CD84, RPS14, IL40, SIAH2, TFDP1, AZU1, EIF2AK1, SAMSN1, TK1, CCNDBP1, CCNB2, PCGF5, JUN, ZNF431, SLC2A3, PTPRC, CENPF, CLSPN, EMC3, NIBAN1, ZFAND5, TPSB2, RFLNB, GPX4, BEX2, TUBA4A, ANXA1, PHOSPHO1, RPL3, ACKR1, TPX2, RPL22, RSRP1, TMSB4X, MYH9, CPEB4, EEF1G, FCGRT, TNNI3, RPL39, NDUFAB1, H2BC9, DNAJC9, RPL37A, TMA7, RPL35A, TLN1, RPL41, H2AC11, KIF2C, GDF15, KRT19, CDCA3, ACTG1, RAD23A, GMNN, RPL13, STOM, APOE, RNF130, LYL1, ICAM2, TUBB, PPP1R14B, DUT, EEF2, EEF1A1, H3-3A, S100A11, SNRPN, ITGB3, RPS24, UBR2, SQLE, CDCA8, HNRNPA1, EIF4G2, RPL7A, DEK, PDLIM1, HBA1, RIOK3, TFRC, NME2, SMC1A, GABARAPL2, LXN, DSTN, KLF13, RRM2, EPB42, EIF5A, NPM1, RPL6, SMC3, DGKI, RAC2, NCF2, CD68, CTSD, ESPN, SLC25A5, RPL27, ACTB, HLA-A, CENPE, CKS2, GCA, REXO2, SLC4A1, GMFG, RPL36, LGALS3, ATP5ME, CFL1, CYBA, MXD3, SAT1, CHCHD7, ADA, ALAS2, CENPN, SACK1A, HNRNPR, ADIPOR1, CDT1, ITGB2, GUK1, BEX1, HMGB1, ACTR2, KIF2A, RPL32, MCM7, TMEM40, ARG1, JUND, TENT5C, PRDX5, EMP3, NME1, RPS6, CAP1, S100P, HMGN2, GSPT1, CCT2, B2M, PPIA, NAP1L1, RPSA, PRC1, RPS5, S100A8, EIF3F, TPM4, SPI1, EEF1B2, PRR11, DHFR, BMP2K, RPS4X, RPLP0, CYCS, TBCEL, RPS18, USP15, BOLA3, H2AC6, FCN1, MCEMP1, H2AC20, DEPDC1, NUF2, DNMT1, RBMX, NFIA, MNDA, PLAC8, BTG1, PRKCB, ISG20, METTL9, PF4, MXD4, MT-CO3, EZR, TOMM6, GINS2, BEX3, SERPINB1, SEC11A, RPLP1, JPT1, STK17A, SGO2, UQCC2, HBE1, TMEM14C, EIF5, RPL10A, TEX9, RNH1, GABARAP, HLA-E, APRT, MT-ATP6, GATA2, PHB1, TYROBP, ANAPC16, UBE2S, HEMGN, CALM1, ATP5PF, ARL6IP1, TACC3, RPS13, LGALS1, DDIT4, TSC22D1, SLC25A3, STON2, EIF2S2, RPS21, DBF4, TUBG1, UBB, VWA5A, MGST3, GP9, MOSPD1, MLLT3, RPL29, TRIB3, ATP5MC2, WDR45, ARPC2, UBE2B, CTSZ, RPL24
Column: BLOODA_ADV-2023-011708-mmc2.xlsx-DEG_Seurat-gene

Paper: PMC10955655
